Paper: PMC11979492
Source: Rummagene, which extracts columns of genes from supplementary tables. Genes are given as human symbols even where the study used another organism, and not in the table's order.

Column: BRB3-15-e70478-s002.docx-0-S1_a_detailed_account_of_the_outcomes_of_all_these_analyses_1
Genes (12): ADA, CASP8, CD40LG, IL10RA, IL12B, IL18R1, NRTN, TNFRSF11B, TNFRSF9, TNFSF10, TNFSF11, VEGFA

Column: BRB3-15-e70478-s004.pdf-0-NRTN
Genes (10): ADA, CD40LG, IL12B, IL18R1, NRTN, TNFRSF11B, TNFRSF9, TNFSF10, TNFSF11, VEGFA

Column: BRB3-15-e70478-s003.docx-0-S3_Results_of_the_analysis_of_the_impact_of_the_onset_of_neuropsychiatric_disorders_on_the_levels_of_systemic_inflammatory_factors_1
Genes (23): ADA, CCL19, CCL4, CD244, CD274, CD40LG, CD6, CDCP1, CXCL1, CXCL10, CXCL8, EIF4EBP1, IL10RA, IL12B, IL13, IL17C, IL20, IL24, LTA, SULT1A1, TNFRSF11B, TNFRSF9, VEGFA

Column: BRB3-15-e70478-s001.pdf-0-CDCP_1
Genes (21): ADA, CCL19, CCL4, CD244, CD40LG, CD6, CDCP1, CXCL1, CXCL10, CXCL8, EIF4EBP1, IL10RA, IL12B, IL13, IL17C, IL20, IL24, SULT1A1, TNFRSF11B, TNFRSF9, VEGFA
